Gene lists read by software from the paper's tables and supplementary files (Rummagene). Names were converted to human gene symbols, whatever the organism studied; row order is not kept.

Genes (323): SSBP2, SH2D1B, POSTN, SPATA13, ITGB6, AWAT2, CCNI2, OR10G3, TNFRSF11A, ASTN1, NOXRED1, DAPK2, IQCH, RTP2, CHRNB2, DGKB, LRAT, ULBP3, CH25H, BATF3, ALDH8A1, KRTAP2-4, ATG9B, LRRC31, GPR50, RAPGEF4, TRIM24, PLCE1, EML5, LDHAL6B, CACNA1F, PRKD1, SRD5A2, WNT5A, IL20RB, OR1N2, RNF4, MAP3K14, TMEM71, CISH, AKAP12, TAGAP, NCKAP5, GPHA2, HS6ST3, IGSF9B, PWWP3B, ATXN1L, SLC39A8, ZNF703, LTB, PHACTR1, SPANXN5, SYNRG, LCN15, MAOA, CEP19, SLC22A4, RASL11B, TRPV1, KRT74, DUSP19, L3MBTL1, SLC9A3, FMNL3, RARB, SLC46A3, GGT5, KRTAP7-1, SIDT1, SERPINB10, OSBPL1A, PDE4D, ST8SIA1, SLC16A6, FLRT3, SIRPB1, BMAL2, CD244, BCKDHA, GTPBP6, PRB2, RASD1, MEIS1, NPHP4, PVR, TAGLN3, DNER, CAMK1D, ARHGAP29, SERPINB13, FZD10, USP29, GPR75, DENND4A, ANOS1, TNIK, HNF4G, CLDN5, ANO1, BCL11B, DNAI2, AHR, PCDH7, KCTD4, PTCHD4, HBEGF, LOXL4, HTR7, TNFRSF19, DUOXA1, WFDC10B, EDNRA, WNT7B, ZNF114, IL18R1, IL12RB2, SLC4A4, SERPINB3, RIPOR3, ROR1, INPP4B, LOX, OXTR, LCA5L, ITPR1, SETD3, VNN1, TEX2, CEP72, CYP46A1, TPSD1, BARX2, ZNF461, TRIB2, PKD2, HYAL4, PLAAT5, SVIL, STON1, EMILIN2, SH3TC2, NTRK1, SPAAR, IL19, TBC1D19, RNF19B, CTSC, OCM2, DUOX1, PPARG, COL4A3, ANO8, ADGRG2, ARL4C, KCNK2, TANGO6, SSTR2, NFE2, CAPNS2, ARHGAP10, PNPLA7, STK17A, AGFG2, SEMA3G, KITLG, KIF5C, PCSK6, COL4A4, ARPP21, NEK10, ZNF474, COL6A1, SP140, ADAMTS9, CA10, NUTM1, C17orf58, CAPN14, STRADA, C3orf18, SCN9A, MPPED2, AZIN2, TMED8, DUOX2, BCL2, TNFSF10, AHRR, CGNL1, TTYH2, CXorf65, ANKRD44, MME, IGFL1, CCDC171, DEPP1, IFT74, NIPA1, DPP4, CDH26, RASGRP1, NABP1, NT5DC3, ATXN1, SERPINB4, CASS4, CA2, PIP5K1A, CALHM4, THBS1, MAGEB6, SPINK2, ALKBH8, PUS10, PMP22, FAM110B, PPP1R12B, TMC7, TNC, CYP1B1, GLUL, VEGFA, SECTM1, EDAR, P2RY1, TMEM178B, PTPRR, ATP6V0D2, MREG, THSD4, HNRNPCL1, PDZK1IP1, ERVMER34-1, PKDCC, PDE4B, IL13RA2, RBM44, APBB1IP, MAOB, ESYT3, SYT2, GATA6, TENM2, ASB2, HAS3, DRC10, OTOP2, PLD1, CDH6, ST6GAL1, DYDC2, BRPF3, DOCK9, NOG, MTSS1, PDCL2, PTCH1, PCDHGB7, ACVR1C, CHST7, OR2D2, CEACAM1, LVRN, C1QTNF6, OGDHL, CCT8L2, PABPC4L, GUCY2F, HDAC7, WDR33, PCMTD1, PMCH, NKX3-2, ARHGAP28, ADAMTSL3, DNAAF11, GCNT3, FOXD2, BCL2L1, CCL26, CYP26B1, FAM167A, ODF2L, SPRR2A, BTBD3, KHDRBS3, BCL10, PTPN4, SMOC1, SH3RF2, PFKFB3, SHISAL1, NFIA, CKLF, GUCY1A1, TUBAL3, TMED3, DAW1, GLI1, MBNL2, KCNJ12, ITGA2, EYA4, L3MBTL4, PPARGC1B, B3GNT3, NNMT, MGARP, SUSD2, LBH, SPIN4, EGR3, SLC26A2, CSHL1, OR1F1, STON1-GTF2A1L, IFIH1, IL7R, WFDC11, TENT4B, KRTAP21-2, DUOXA2
Column: Table_3.xlsx-IL-4_HDM_vs_HDM-GeneSymbol
Caption: genes such as CCL26 or IL13R2 and interestingly also AHR ( Figure 3D and **Supplementary Table S3**)  Click here for additional data file

Paper: PMC9207268
